Paper: PMC11322983
Source: Rummagene, which extracts columns of genes from supplementary tables. Genes are given as human symbols even where the study used another organism, and not in the table's order.

Column: NIHMS1988699-supplement-1.pdf-9-LIF
Genes (12): LIFR, HOPX, SOX2, GFAP, TBR1, FOXG1, AQP4, SATB2, BCL11B, EOMES, PAX6, SLC17A7
